Paper: PMC10764361 (part 2 of 2)
Source: Rummagene, which extracts columns of genes from supplementary tables. Genes are given as human symbols even where the study used another organism, and not in the table's order.

Column: 41467_2023_44427_MOESM3_ESM.xlsx-Data_1A-Unnamed_2
Caption: middle (P2), and leading (P3-4) positions of the elongating sprouts (Fig. 4B; Supplementary Data **1A**)  Supplementary Data 1
Genes (1281): AAK1, ABCC1, ABL1, ABL2, ABLIM1, ACBD3, ACBD6, ACKR3, ACSL4, ACTA2, ACTB, ACTG1, ACTN1, ACTN4, ACTR2, ACTR3, ACVR2B, ACVRL1, ADAM10, ADAM17, ADAM23, ADAMTS1, ADAMTS18, ADAMTS6, ADAMTS9, ADAMTSL1, ADD3, ADGRF5, ADGRG6, ADGRL4, ADIRF, ADK, ADM, ADRM1, AEBP2, AFAP1L1, AFDN, AFF1, AGAP1, AGO3, AHNAK, AHNAK2, AKAP12, AKAP13, AKR1B1, AKR1C1, AKT3, ALDOA, AMBRA1, ANGPT2, ANGPTL2, ANKRD1, ANKRD28, ANKRD50, ANKS1A, ANO2, ANO6, ANXA1, ANXA2, ANXA5, AOPEP, AP2B1, AP2M1, AP2S1, AP3B1, APBB2, APP, AQP1, ARB2A, ARF4, ARGLU1, ARHGAP18, ARHGAP22, ARHGAP24, ARHGAP26, ARHGAP29, ARHGAP31, ARHGDIB, ARHGEF12, ARHGEF7, ARID1B, ARID2, ARID4B, ARIH1, ARL15, ARL4A, ARL6IP5, ARPC2, ARPC3, ARPC5, ARSJ, ASXL1, ATF3, ATF6, ATG10, ATG7, ATOSA, ATOX1, ATP11A, ATP13A3, ATP1B1, ATP1B3, ATP2B1, ATP5F1B, ATP5F1E, ATP5IF1, ATP5MC1, ATP5MC3, ATP5MF, ATP5PF, ATP6V0B, ATP6V0D1, ATP6V0E1, ATP6V1D, ATP6V1E1, ATP6V1F, ATP6V1G1, ATP8B1, ATRX, ATXN1, AURKAIP1, AXL, B2M, B4GALT5, BABAM2, BACE2, BANF1, BASP1, BAX, BAZ2B, BBC3, BBLN, BBX, BCAS3, BCL2, BCL2L1, BDP1, BEX3, BGN, BICD1, BIRC6, BLOC1S2, BLVRB, BMERB1, BMP2, BMP6, BMPR2, BMX, BNC2, BPTF, BRAF, BST2, BTBD10, BTBD9, BTF3, BUD31, C1QBP, C1orf54, C2CD4B, CAB39, CADPS2, CALCRL, CALD1, CALM2, CALR, CAMK2D, CAMTA1, CAP1, CAPN2, CARD16, CAV1, CAVIN1, CAVIN2, CBL, CBLB, CCDC51, CCDC85B, CCDC90B, CCL2, CCN1, CCN2, CCNA1, CCNB1, CCND1, CCNY, CCSER1, CCT3, CCT5, CCT8, CD109, CD34, CD44, CD46, CD55, CD59, CD63, CD81, CD9, CD93, CDC14A, CDC42BPA, CDC42EP3, CDC42EP5, CDC42SE2, CDH13, CDH2, CDH5, CDK1, CDK17, CDK2, CDK6, CDKAL1, CDKN1A, CDKN2A, CDKN2B, CEBPD, CEP112, CEP170, CERT1, CFAP54, CFL1, CFLAR, CHCHD2, CHD2, CHD7, CHKA, CIAO2B, CISD1, CITED2, CKAP4, CKS1B, CLDN11, CLDN14, CLDN5, CLEC14A, CLIC1, CLIC4, CLIP1, CLTA, CLTC, CLU, CMBL, CMIP, CNBP, CNKSR3, CNST, CNTNAP3B, COA6, COL18A1, COL4A1, COL4A2, COL8A1, COL9A3, COLEC12, COMMD10, COP1, COPS6, CORO1C, COX17, COX5B, COX6A1, COX7A2, COX7B, COX8A, COXFA4, CPEB4, CREB1, CREB3L2, CREB5, CRTC2, CRY1, CSF2, CSGALNACT1, CST3, CSTB, CTBP2, CTNNA1, CTNNAL1, CTNNB1, CTSB, CTSC, CTSL, CTTNBP2NL, CUX1, CXCL1, CXCL2, CXCL3, CYC1, CYCS, CYSTM1, CYYR1, DACH1, DAPK1, DAPK2, DCBLD2, DDB2, DDIT3, DDX10, DDX17, DDX21, DDX60L, DENND4A, DENND4C, DENND5A, DEPP1, DGKH, DIAPH2, DIPK2B, DISC1, DKK1, DLG1, DLL4, DNAAF9, DOCK1, DOCK4, DOCK6, DOCK9, DRAM1, DRAP1, DUSP1, DUSP23, DUSP6, DYM, DYNC1H1, DYNLRB1, DYNLT1, DYRK1A, DYSF, EBNA1BP2, ECE1, ECI2, EDF1, EEF1B2, EFHD2, EFNA1, EFNA5, EGFL7, EHBP1, EI24, EIF1, EIF1B, EIF2AK3, EIF3A, EIF4EBP1, EIF4G1, EIF4G3, EIF5A, EIF5B, EIF6, ELF1, ELF2, ELK3, ELL2, ELMO1, ELOC, EMCN, EMP1, EMP3, ENO1, EPAS1, EPB41L4A, EPRS1, EPS8, ERBIN, ERC1, ERG, ERH, ESM1, ESR2, ESYT2, ETS1, ETS2, ETV6, EVA1A, EVA1C, EXOC4, EXOC6, EXOC6B, EZR, FADS1, FAM107B, FAM162A, FAM241A, FAM43A, FAT4, FAU, FBN1, FBN2, FBXL17, FBXL5, FBXL7, FBXO11, FBXO22, FCGRT, FCHSD2, FDXR, FER, FEZ2, FGD4, FHIT, FHL2, FKBP1A, FLI1, FLRT2, FLT1, FLT4, FMNL2, FN1, FNBP1, FNBP1L, FNDC3A, FNDC3B, FOCAD, FOS, FOSB, FOSL1, FOXO1, FOXO3, FOXO4, FOXP1, FRMD4A, FRMD4B, FRYL, FTH1, FTL, FTO, FYN, G3BP1, G6PD, GAB1, GAB2, GABARAP, GABARAPL1, GADD45A, GADD45GIP1, GALNT1, GAPDH, GARS1, GASK1B, GBE1, GCLM, GDF15, GFOD1, GHITM, GIMAP1, GIMAP4, GIMAP8, GLIS3, GLS, GMDS, GMFG, GNAI2, GNAQ, GNG11, GNG12, GNL3, GOLGA4, GPBP1, GPC5, GPHN, GPX1, GPX4, GRB10, GRK5, GRN, GSK3B, GSTM3, GSTO1, GSTP1, GTPBP4, H2AZ1, H3-3B, HAGH, HDAC1, HDAC6, HDAC8, HECW2, HERC1, HERPUD1, HEY1, HHIP, HIF1A, HIF3A, HIP1, HIVEP1, HIVEP2, HLA-A, HLA-B, HLA-C, HLA-E, HMBOX1, HMGA1, HMGA2, HMGB1, HMGN2, HMOX1, HNRNPA2B1, HNRNPA3, HNRNPAB, HNRNPC, HNRNPK, HOMER3, HRAS, HSBP1, HSP90AA1, HSP90B1, HSPA1A, HSPA4, HSPA9, HSPD1, HSPE1, HSPG2, HYAL2, IARS1, ICAM1, IER3, IFI27, IFITM2, IFITM3, IGF1R, IGFBP2, IGFBP4, IKBKB, IL1RAPL1, IL32, IL33, IL33R, IL6ST, IMMP2L, INHBA, INSR, IPMK, IPO7, IRF1, ISCU, ITCH, ITFG1, ITGA6, ITGAV, ITGB1, ITM2B, ITPKB, ITPRID2, JAG1, JAK1, JAM3, JMJD1C, JPT1, JUN, JUNB, JUND, JUP, KALRN, KANSL1, KAT6A, KCTD12, KDM2A, KDR, KIF1B, KLF12, KLF6, KLF7, KMT2A, KMT2C, KMT2E, KRT10, LAMA4, LAMA5, LAMB1, LAMB2, LAMC1, LAMP1, LAMTOR5, LARP1, LARS1, LATS2, LCORL, LDB2, LDHA, LDHB, LDLRAD3, LGALS1, LHFPL2, LHFPL6, LIMA1, LIMCH1, LIMK2, LIMS1, LMBR1, LMNA, LMO2, LOX, LOXL2, LPP, LRBA, LRCH1, LRIG3, LRMDA, LRPPRC, LRRC8B, LTBP1, LUZP1, LXN, LYVE1, MACF1, MAGI1, MAGI2, MAML2, MAML3, MAP1B, MAP1LC3A, MAP1LC3B, MAP3K1, MAP4K3, MAPK14, MAPK8, MAPRE2, MARCHF3, MARCKSL1, MARK4, MAST4, MBD5, MBNL1, MBNL2, MCAM, MCFD2, MCTP1, MCU, MDK, MDM2, ME1, MECOM, MED13L, MEF2A, MEF2C, MEIS2, MEOX2, METTL15, MGAT4A, MGLL, MGP, MGST1, MGST2, MGST3, MICOS10, MID1, MIPOL1, MITF, MKLN1, MMP1, MMP16, MMP2, MMRN1, MOSMO, MPDZ, MRPL27, MRPL41, MRPL51, MRPL52, MRPL57, MRTFB, MSN, MSR1, MT-ATP6, MT-CO2, MT-CO3, MT-CYB, MT-ND2, MT-ND3, MT-ND4, MT-ND5, MT1E, MT2A, MTDH, MTPN, MTUS1, MYCBP2, MYH10, MYH9, MYL12A, MYL12B, MYL6, MYO10, MYO1B, MYO1D, MYO1E, MYO6, MYRIP, N4BP2L2, NACA, NALF1, NAMPT, NAP1L4, NAV1, NAV2, NAV3, NBAS, NBEA, NCAM2, NCEH1, NCOA1, NCOA7, NDUFA12, NDUFAB1, NDUFAF3, NDUFAF8, NDUFB3, NDUFB7, NDUFB8, NDUFS5, NDUFS6, NEDD4L, NEDD8, NEDD9, NEGR1, NEK6, NES, NF1, NFAT5, NFATC2, NFIA, NFIB, NFKB1, NFKBIA, NFKBIZ, NHP2, NHSL1, NID1, NINJ1, NIPBL, NKTR, NLGN4Y, NLK, NLRP1, NME1, NMT2, NOP10, NOPCHAP1, NOTCH1, NOTCH4, NOX4, NPDC1, NQO1, NRBP2, NRCAM, NRF1, NRG1, NRG3, NRP1, NRP2, NSMCE2, NTN4, NUAK1, NUCLEOLIN, NUDC, NUMB, NXN, OAZ1, OCIAD2, ODC1, OSBPL10, OSBPL3, OTUD4, PA2G4, PALD1, PALMD, PAM, PAN3, PAPSS2, PARD3, PARD3B, PARK7, PAWR, PCCA, PCDH7, PCDH9, PCLAF, PCM1, PCNA, PDCD5, PDE3A, PDE4B, PDE4D, PDE7B, PDE8A, PDGFB, PDGFD, PDHA1, PDLIM1, PDLIM4, PEAK1, PEBP1, PECAM1, PELI2, PERP, PFDN5, PFDN6, PFKP, PFN1, PGAM1, PGD, PGK1, PHB1, PHF20, PHIP, PHKB, PHLDA2, PHLDA3, PHLDB2, PHPT1, PIBF1, PICALM, PIK3C3, PIK3R4, PIM2, PIM3, PINK1, PIP5K1A, PIR, PJA2, PKIA, PKIG, PKM, PKP4, PLCB1, PLCL1, PLD1, PLEKHG1, PLK2, PLK3, PLOD2, PLP2, PLSCR4, PLXND1, PMAIP1, PNRC1, POLR2H, POLR2L, POMP, PPARA, PPARD, PPARG, PPDPF, PPIA, PPM1F, PPP1R12A, PPP1R13B, PPP1R15A, PPP1R16B, PPP1R2, PPP2CB, PPP2R3A, PPP2R5E, PPP3CA, PPP6R3, PRCP, PRDX1, PRDX6, PRELID1, PREX2, PRICKLE1, PRKAA1, PRKCE, PRKCH, PRKDC, PRKG1, PRNP, PRPF40A, PRSS23, PRXL2A, PSD3, PSEN1, PSEN2, PSMA3, PSMA7, PSMB1, PSMB2, PSMB3, PSMB6, PSMD1, PSMD14, PSMD2, PSMD7, PSMD8, PTBP2, PTCHD4, PTGR1, PTGS2, PTK2, PTMA, PTPN1, PTPN12, PTPRB, PTPRE, PTPRK, PTPRM, PTTG1, PTX3, PUM1, PUM3, PXDN, QKI, RAB11A, RAB13, RAB2A, RAB32, RAB33B, RAB4A, RAB6A, RAB7A, RABGAP1L, RAC2, RACK1, RAD51B, RAI14, RALA, RALGAPA2, RAN, RANBP17, RAP1B, RAPGEF1, RAPGEF2, RAPGEF5, RAPH1, RARA, RASAL2, RASGRP3, RASSF2, RASSF3, RB1CC1, RBM25, RBM6, RCAN1, RDX, REEP3, REEP5, REL, RER1, RERE, RESF1, REV3L, REXO2, RFK, RFX3, RGCC, RGL1, RGS5, RHOB, RHOC, RHOJ, RICTOR, RIN2, RIOK3, RNASE1, RND3, RNF145, RNF19A, RNF2, RNH1, ROBO1, ROBO4, ROCK2, RORA, RPGR, RPL10, RPL11, RPL12, RPL13, RPL18, RPL18A, RPL19, RPL21, RPL22L1, RPL26, RPL28, RPL29, RPL3, RPL30, RPL31, RPL32, RPL34, RPL35A, RPL36, RPL37, RPL39, RPL41, RPL5, RPL6, RPL7A, RPL8, RPLP0, RPLP1, RPS12, RPS13, RPS14, RPS15, RPS15A, RPS18, RPS24, RPS27, RPS27L, RPS28, RPS3, RPS3A, RPS4X, RPS5, RPS6KA2, RPS6KA3, RPS6KA5, RPS7, RPS8, RPSA, RRAD, RRAS, RRAS2, RRBP1, RRM2B, RTN4, RUNX1T1, S100A10, S100A11, S100A6, SAP18, SARS1, SASH1, SAT1, SBF2, SCAPER, SCHIP1, SCMH1, SDCBP, SEC14L1, SEC23A, SEC61G, SELE, SELENOW, SEMA6D, SERF2, SERPINE1, SESN3, SETD5, SETX, SF3B2, SF3B6, SGIP1, SGK1, SH3BGRL3, SH3BP5, SH3D19, SH3PXD2B, SHROOM4, SIK2, SIK3, SIRT1, SIRT4, SKAP1, SKP1, SLC12A2, SLC20A2, SLC25A5, SLC38A2, SLC3A2, SLC4A7, SLC7A1, SLIRP, SLIT2, SLK, SMAD1, SMC5, SMCHD1, SMURF1, SNAPC1, SNED1, SNRK, SNRPB, SNRPD1, SNRPG, SNTB2, SNU13, SNX2, SNX9, SOD1, SOD2, SOS1, SOX18, SOX4, SP100, SPARC, SPATS2, SPCS1, SPHK1, SPIDR, SPOCK1, SPRY1, SPTBN1, SQSTM1, SRA1, SREBF2, SRGAP2, SRGN, SRI, SRP14, SRPK2, SRSF11, SRSF7, SSB, SSBP1, SSH1, SSH2, SSR3, SSR4, ST3GAL6, ST6GAL1, ST6GALNAC3, STAG1, STAT3, STC1, STK17A, STK3, STK36, STK38, STMN1, STOM, STOML2, SULF2, SUPT16H, SVIL, SVIP, SYNCRIP, SYNE2, SYT1, TACC1, TALDO1, TANC1, TANC2, TANK, TAOK1, TAOK3, TBC1D4, TBC1D5, TBC1D9, TBL1XR1, TCERG1, TCF12, TCF4, TCF7L2, TCIM, TEAD1, TECPR1, TERF2IP, TFEB, TFEC, TFPI, TFPI2, TGFBR2, TGFBR3, THBS1, THSD4, THSD7A, TIE1, TJP1, TKT, TLE4, TLN1, TM4SF1, TM4SF18, TMA7, TMBIM6, TMCC1, TMCC3, TMEM14B, TMEM14C, TMEM165, TMEM181, TMEM59, TMSB10, TMSB4X, TNFAIP3, TNFRSF10B, TNFRSF12A, TNFSF10, TNFSF4, TNKS, TNRC6B, TP53, TP53I3, TPI1, TPM4, TPT1, TRAK1, TRAPPC1, TRAPPC9, TRIAP1, TRIP12, TRIP6, TSC22D1, TSPAN18, TSPAN5, TSPO, TTC28, TTLL5, TUBA1A, TUBA1B, TUBA1C, TUBB6, TUFM, TXN, TXNDC17, TXNIP, TXNRD1, TXNRD2, TYMS, U2AF1, UACA, UAP1, UBB, UBC, UBE2E1, UBE2E2, UBE2H, UBE2K, UBE2M, UBL5, UCHL1, UFD1, UGCG, UGDH, UNC5B, UQCR10, UQCRH, UQCRQ, USP11, USP14, USP31, USP34, UTRN, UTY, UVRAG, VAMP5, VAT1, VDAC1, VDAC2, VGLL4, VIM, VMP1, VPS13B, VPS13C, VTI1A, VWF, WAC, WASF2, WBP2, WDR1, WDR43, WNT2B, WSB1, WSCD1, WTAP, WWOX, WWTR1, XBP1, XPC, YBX3, YES1, YWHAB, YWHAQ, YWHAZ, ZBTB20, ZBTB38, ZC3H12C, ZCCHC7, ZEB1, ZFAND3, ZFP36, ZFP36L2, ZFPM2, ZMYM2, ZNF521, ZNF609, ZNF638, ZNRD2

Column: 41467_2023_44427_MOESM3_ESM.xlsx-Data_1B-Supplementary_Data_1B_The_512_genes_included_in_the_FP_P1-4
Caption: middle (P2), and leading (P3-4) positions of the elongating sprouts (Fig. 4B; Supplementary Data **1A**)  Supplementary Data 1
Genes (449): A2M, ABCA1, ACKR3, ACSM3, ACTB, ACTG2, ADAM17, ADAMTS1, ADAMTS18, ADAMTS5, ADAMTS6, ADAMTS9, ADAMTSL1, ADGRF5, ADH1B, ADIRF, ADK, ADM, AFAP1L1, AFF3, AHNAK2, AK5, AKAP12, AKR1C1, AKR1C3, AKT3, ALDH1A1, ALDH7A1, ALDOA, AMBRA1, AMPD3, ANGPT2, ANGPTL2, ANKRD1, ANO2, ANTXR1, APLN, APOD, APOE, AQP1, AQP5, AREG, ARHGAP24, ASNS, ATF3, ATG10, ATG16L1, ATG7, BCL2, BCL2L1, BDNF, BIRC3, BMP1, BMP2, C11orf96, C2CD4B, C7, CALM1, CCBE1, CCL2, CCL20, CCL26, CCN1, CCN2, CCNA1, CCND1, CCNE1, CCSER1, CD34, CD36, CD44, CD46, CD55, CD59, CD9, CDH13, CDH2, CDH4, CDK4, CDK7, CDKN1A, CDKN2A, CDKN2B, CEBPD, CFAP161, CFAP54, CFD, CFLAR, CHSY3, CITED4, CLDN11, CLDN14, CLDN5, CNKSR3, COL18A1, COL25A1, COL3A1, COL4A1, COL4A2, COL8A1, COL9A3, COLEC12, CREB5, CRISPLD2, CRYAB, CSF2, CSGALNACT1, CTSB, CTSL, CXCL1, CXCL12, CXCL2, CXCL3, CXCL8, CXCR4, CYP1A1, CYTL1, DACH1, DAPK1, DAPK2, DCN, DDB2, DDX10, DEPP1, DIAPH2, DKK1, DLC1, DLG2, DLGAP1, DLL4, DOCK4, DRAM1, DRAXIN, EBF1, EDN1, EGR1, EIF2AK3, EMCN, ENKUR, ENO1, ERBB4, ESM1, F3, FABP4, FABP5, FAS, FBN2, FBXL13, FBXO32, FDXR, FGF14, FGF7, FHIT, FILIP1, FLT1, FLT4, FMN1, FOS, FOSB, FOXO1, FOXO3, FRMD5, FRMPD4, FST, FTH1, FTL, G0S2, GABARAP, GABARAPL1, GABBR2, GADD45A, GAS2L3, GBE1, GCLM, GDF15, GLIS3, GNG2, GPC5, GPM6A, GRB10, GRK5, GRN, H4C3, HDAC9, HECW2, HERC5, HES4, HEY1, HHIP, HIF1A, HMGA1, HMGA2, HMOX1, HRAS, HSP90B1, ICAM1, ID1, IFI27, IFI6, IGF1R, IGFBP3, IGFBP4, IGFBP5, IGFBP6, IL1RAPL1, IL32, IL33, IL33R, IL7R, INHBA, INSR, IRF1, ISG15, ITGA6, ITGAV, ITGB1, JAG1, JUN, KALRN, KCNMA1, KCNQ5, KDR, KIAA1217, KIF26B, KIT, KITLG, KLF2, KRT19, KRT7, LAMA4, LAMA5, LAMB1, LAMB2, LAMB4, LAMC1, LAMP1, LDB2, LDHA, LDHB, LDHC, LGALS1, LIMK2, LRP1B, LSAMP, LXN, LYVE1, MACROD2, MAFB, MAGI1, MAGI2, MAP1LC3A, MAP1LC3B, MAP2, MAPK8, MCTP1, MDM2, MEOX2, MGP, MMP1, MMP10, MSR1, MT1E, MT1G, MT2A, MX1, MYH10, MYH9, MYO1E, MYRIP, NALF1, NAV2, NAV3, NCAM2, NCEH1, NCKAP5, NEGR1, NFATC2, NLGN1, NOTCH1, NOTCH4, NOX4, NRCAM, NRG1, NRG3, NRP1, NRP2, NRXN3, NTN4, NUPR1, OMG, PALD1, PAPPA, PCDH17, PCDH7, PCDH9, PDE3A, PDE4C, PDE4D, PDGFB, PDGFD, PDHA1, PFKP, PGAM1, PGF, PGK1, PHGDH, PID1, PIEZO2, PIK3C3, PIK3R4, PINK1, PITPNC1, PJVK, PKHD1L1, PKM, PLA2G4C, PLAT, PLAU, PLCL1, PLEKHG1, PLK2, PLK3, PLOD2, PLXND1, POSTN, PPARD, PPP1R16B, PPP2CB, PRICKLE1, PRKAA1, PRKG1, PSAP, PSAT1, PSEN1, PSEN2, PSTPIP2, PTCHD4, PTGR1, PTGS2, PTK2, PTPRM, PTX3, PXDN, RAB33B, RAB7A, RALA, RALGAPA2, RAPGEF5, RASD1, RASGRF2, RASGRP3, RB1CC1, RCAN1, RGCC, RGL1, RGS4, RGS5, RGS7, RIMS2, RND3, ROBO1, ROBO4, ROCK2, RRAD, RRAS, RRAS2, S100A4, S100A6, SAMD4A, SAT1, SDK1, SELE, SEMA3A, SEMA6D, SERPINE1, SESN3, SFRP1, SGK1, SIRT1, SLC16A6, SLC44A5, SLC7A2, SLIT2, SNAI2, SNAPC1, SOX18, SPHK1, SPOCK1, SPRY1, SQSTM1, SRGN, ST6GALNAC3, STC1, STK32B, STK36, SUGCT, SULF1, SULT1B1, SVEP1, SYT1, SYT16, TAGLN, TANC2, TANK, TCIM, TENT5A, TFEB, TFPI2, TGFBR2, THBS1, THSD7A, TIMP3, TLL1, TMEM158, TMTC1, TNC, TNFAIP3, TNFAIP6, TNFRSF11B, TNFRSF12A, TNFSF15, TNFSF4, TNFSF9, TP53, TP53I3, TRPC4, TTC23L, TUBA1A, TWIST1, TXN, TXNRD1, TXNRD2, UBB, UBC, UCHL1, ULK2, UNC5B, UVRAG, VAT1L, VAV3, VCAM1, VMP1, VWF, WASF2, XIRP2, ZC3H3, ZNF385D, ZNF804A, ZSCAN31

Column: 41467_2023_44427_MOESM3_ESM.xlsx-Data_1B-Unnamed_2
Caption: middle (P2), and leading (P3-4) positions of the elongating sprouts (Fig. 4B; Supplementary Data **1A**)  Supplementary Data 1
Genes (449): A2M, ABCA1, ACKR3, ACSM3, ACTB, ACTG2, ADAM17, ADAMTS1, ADAMTS18, ADAMTS5, ADAMTS6, ADAMTS9, ADAMTSL1, ADGRF5, ADH1B, ADIRF, ADK, ADM, AFAP1L1, AFF3, AHNAK2, AK5, AKAP12, AKR1C1, AKR1C3, AKT3, ALDH1A1, ALDH7A1, ALDOA, AMBRA1, AMPD3, ANGPT2, ANGPTL2, ANKRD1, ANO2, ANTXR1, APLN, APOD, APOE, AQP1, AQP5, AREG, ARHGAP24, ASNS, ATF3, ATG10, ATG16L1, ATG7, BCL2, BCL2L1, BDNF, BIRC3, BMP1, BMP2, C11orf96, C2CD4B, C7, CALM1, CCBE1, CCL2, CCL20, CCL26, CCN1, CCN2, CCNA1, CCND1, CCNE1, CCSER1, CD34, CD36, CD44, CD46, CD55, CD59, CD9, CDH13, CDH2, CDH4, CDK4, CDK7, CDKN1A, CDKN2A, CDKN2B, CEBPD, CFAP161, CFAP54, CFD, CFLAR, CHSY3, CITED4, CLDN11, CLDN14, CLDN5, CNKSR3, COL18A1, COL25A1, COL3A1, COL4A1, COL4A2, COL8A1, COL9A3, COLEC12, CREB5, CRISPLD2, CRYAB, CSF2, CSGALNACT1, CTSB, CTSL, CXCL1, CXCL12, CXCL2, CXCL3, CXCL8, CXCR4, CYP1A1, CYTL1, DACH1, DAPK1, DAPK2, DCN, DDB2, DDX10, DEPP1, DIAPH2, DKK1, DLC1, DLG2, DLGAP1, DLL4, DOCK4, DRAM1, DRAXIN, EBF1, EDN1, EGR1, EIF2AK3, EMCN, ENKUR, ENO1, ERBB4, ESM1, F3, FABP4, FABP5, FAS, FBN2, FBXL13, FBXO32, FDXR, FGF14, FGF7, FHIT, FILIP1, FLT1, FLT4, FMN1, FOS, FOSB, FOXO1, FOXO3, FRMD5, FRMPD4, FST, FTH1, FTL, G0S2, GABARAP, GABARAPL1, GABBR2, GADD45A, GAS2L3, GBE1, GCLM, GDF15, GLIS3, GNG2, GPC5, GPM6A, GRB10, GRK5, GRN, H4C3, HDAC9, HECW2, HERC5, HES4, HEY1, HHIP, HIF1A, HMGA1, HMGA2, HMOX1, HRAS, HSP90B1, ICAM1, ID1, IFI27, IFI6, IGF1R, IGFBP3, IGFBP4, IGFBP5, IGFBP6, IL1RAPL1, IL32, IL33, IL33R, IL7R, INHBA, INSR, IRF1, ISG15, ITGA6, ITGAV, ITGB1, JAG1, JUN, KALRN, KCNMA1, KCNQ5, KDR, KIAA1217, KIF26B, KIT, KITLG, KLF2, KRT19, KRT7, LAMA4, LAMA5, LAMB1, LAMB2, LAMB4, LAMC1, LAMP1, LDB2, LDHA, LDHB, LDHC, LGALS1, LIMK2, LRP1B, LSAMP, LXN, LYVE1, MACROD2, MAFB, MAGI1, MAGI2, MAP1LC3A, MAP1LC3B, MAP2, MAPK8, MCTP1, MDM2, MEOX2, MGP, MMP1, MMP10, MSR1, MT1E, MT1G, MT2A, MX1, MYH10, MYH9, MYO1E, MYRIP, NALF1, NAV2, NAV3, NCAM2, NCEH1, NCKAP5, NEGR1, NFATC2, NLGN1, NOTCH1, NOTCH4, NOX4, NRCAM, NRG1, NRG3, NRP1, NRP2, NRXN3, NTN4, NUPR1, OMG, PALD1, PAPPA, PCDH17, PCDH7, PCDH9, PDE3A, PDE4C, PDE4D, PDGFB, PDGFD, PDHA1, PFKP, PGAM1, PGF, PGK1, PHGDH, PID1, PIEZO2, PIK3C3, PIK3R4, PINK1, PITPNC1, PJVK, PKHD1L1, PKM, PLA2G4C, PLAT, PLAU, PLCL1, PLEKHG1, PLK2, PLK3, PLOD2, PLXND1, POSTN, PPARD, PPP1R16B, PPP2CB, PRICKLE1, PRKAA1, PRKG1, PSAP, PSAT1, PSEN1, PSEN2, PSTPIP2, PTCHD4, PTGR1, PTGS2, PTK2, PTPRM, PTX3, PXDN, RAB33B, RAB7A, RALA, RALGAPA2, RAPGEF5, RASD1, RASGRF2, RASGRP3, RB1CC1, RCAN1, RGCC, RGL1, RGS4, RGS5, RGS7, RIMS2, RND3, ROBO1, ROBO4, ROCK2, RRAD, RRAS, RRAS2, S100A4, S100A6, SAMD4A, SAT1, SDK1, SELE, SEMA3A, SEMA6D, SERPINE1, SESN3, SFRP1, SGK1, SIRT1, SLC16A6, SLC44A5, SLC7A2, SLIT2, SNAI2, SNAPC1, SOD2, SOX18, SPHK1, SPOCK1, SPRY1, SQSTM1, SRGN, ST6GALNAC3, STC1, STK32B, STK36, SUGCT, SULF1, SULT1B1, SVEP1, SYT1, TAGLN, TANC2, TANK, TCIM, TENT5A, TFEB, TFPI2, TGFBR2, THBS1, THSD7A, TIMP3, TLL1, TMEM158, TMTC1, TNC, TNFAIP3, TNFAIP6, TNFRSF11B, TNFRSF12A, TNFSF15, TNFSF4, TNFSF9, TP53, TP53I3, TRPC4, TTC23L, TUBA1A, TWIST1, TXN, TXNRD1, TXNRD2, UBB, UBC, UCHL1, ULK2, UNC5B, UVRAG, VAT1L, VAV3, VCAM1, VMP1, VWF, WASF2, XIRP2, ZC3H3, ZNF385D, ZNF804A, ZSCAN31
